Paper: PMC13704567
Gene lists read by software from the paper's tables and supplementary files (Rummagene). Names were converted to human gene symbols, whatever the organism studied; row order is not kept.

Column: v1.xml-Table_2-Gene
Genes (5): MT-ATP6, MT-CO3, MT-ND5, MT-CO1, MT-ND4L
